Source: Rummagene, which extracts columns of genes from supplementary tables. Genes are given as human symbols even where the study used another organism, and not in the table's order.

Genes (259): IL34, RNPS1, USB1, NAPG, CFAP410, STXBP6, ZNF587B, GGA3, NLRP2, EPN1, B4GALT5, RAB15, PHOSPHO1, NR4A1, RTN4R, STT3A, PDK3, KRABD5, INSYN2A, KLF16, RBM23, SLC23A2, ELK3, KLHL10, LMAN1L, CA10, KBTBD6, PNMA3, TMEM97, SLC25A41, HS3ST2, ACE, CHAC1, PPM1F, STAC2, USP35, VMA12, PLD3, KITLG, FANCA, NOS2, TUBA1B, USP10, USP31, SLC39A9, FXYD2, ABHD8, PRR14L, CHGB, CSNK1G1, DOC2B, CA7, OCEL1, LIAT1, MEIS2, GPR12, TRIM3, GSG1L, RNF112, PNMA8B, CCNE1, INSC, G6PD, NXPH3, SORL1, REM2, TMED8, MYPOP, TTLL1, ANGPTL6, NAP1L2, MSL3, SCARF2, SYN1, TMEM132E, BIRC2, CHST15, YARS2, ZNF93, CAPN12, MAPK6, MLST8, UNC119, KRT8, TP53RK, ATRN, ZXDB, WIZ, DDA1, FKBP4, WASHC2A, UQCC1, PSMD3, PSMC4, SIX4, CNTN5, MAPK1, LZTS3, WDR4, DUSP14, GLOD4, ZNF324B, ZNF324, IDH3A, STRN4, DNAJC24, RND1, H4C16, MOAP1, C20orf203, PCDH20, NHS, FRY, MEIOC, ACTN1, ATF5, PTCHD1, NECAB2, DOK4, ZNF335, FAM110A, STK35, FDX2, POLR2C, BRSK1, SIM2, CCDC177, GTSE1, KISS1R, WDR74, CDON, CABP7, TMEM186, KCNN1, KLC2, BAHD1, TIGD3, WDR88, LRRC28, KIF20B, ZNF546, ARK2N, DSN1, APLP2, KCNN4, RBFOX1, TIMM22, TIRAP, CRHR1, MOCS3, KAT7, ANKS1B, NBR1, CEP170B, CDH24, FBXW9, ASB12, CHAF1B, CACNG4, APOOL, CACNG3, PLEKHA1, FSCN2, TUNAR, GID8, ECSIT, CYTH2, FGF22, AMFR, CNFN, CSNK1G2, NEUROD2, CCDC106, INTS6, APPBP2, CARMIL3, HSD11B1L, ZFY, CTSA, CACNB1, ABCB9, C17orf100, RASD2, FOSB, GRIK5, KLHL22, ASPG, EFNA2, SERP2, TMEM145, RILP, ESCO1, GPN3, SNAPC2, ZNF213, HERC1, EML1, TDRD9, SBNO1, MAB21L1, KRABD4, TUBB3, GCHFR, RHBDL3, C11orf68, SBK1, ELAC2, TNFRSF13C, ARF3, ESRRB, ARMCX3, RTL6, KCNH4, IRGQ, KATNAL1, SULT4A1, FOXK2, MINAR1, PKMYT1, TNK1, ZNF470, DLEU7, SLITRK1, ELFN2, FMNL1, TCF20, KCNAB3, C17orf107, ATP7B, ATP6V0A1, UBE3B, SYT1, ZNF521, FOXRED1, HUNK, HAS3, SLC7A8, PDE2A, ACY3, TSPYL2, NF2, C11orf58, CARMIL2, TAC3, TMEM191B, SIPA1L3, HNRNPL, PYGB, ZNF714, UNC119B, YBX2, SCN8A, CYGB, CYP27B1, PDE1B, CDK17, ATP6V0C, INCENP, CHRNA5
Column: elife-70779-fig8-data2.xlsx-Raw_enrichment_results-Unnamed_733
Caption: of the adjusted p-value of each term. See also Figure 8—source data 1 and **Figure 8—source data 2**  Enrichment results of the genes in the consensus module (colored ‘turquoise’)

Genes (256): TLK2, SLC12A5, IRF2BPL, SAMD15, SIM2, ELK1, CDH22, SOCS7, SLC8A3, FKBP11, KLHL22, GPHN, ZNF213, USP12, SULT1A1, ATP6V0A1, PWWP3A, CPLX3, ZCCHC3, NOG, METTL22, WNT10B, ACLY, PDPK1, HYLS1, CDS2, PALM, ARMCX2, KATNB1, SLC9A7, ACOT9, SMIM17, DNAAF9, SEPTIN3, NANP, SLC38A8, NXPH3, CDH24, ABHD8, BCAS4, COX10, PEG3, METTL1, PITPNM2, VMA12, RRP7A, TMEM179, RHNO1, PPP1R3E, GNAL, LIAT1, SH3KBP1, B3GALT5, DDA1, EARS2, PMM2, DNAJA4, LYSMD4, CPNE6, KCNG1, GALNT16, TSHZ3, PDXP, FXYD6, KIAA0513, SLC38A6, TIRAP, PIF1, PSMD3, IL11, VPS53, ZNF814, ZNF208, ZNF324, LTBP4, ZSCAN5A, ZNF280B, FAM216A, IKBKG, TNPO2, SOHLH2, RASGRF1, TMEM191C, SLITRK5, RSPO4, ALDOC, ZNF441, CDK5R1, NLK, FAM117A, SLC47A1, RCN1, PTPRE, KLHL1, XK, BMP2, GAL, RTF1, RAB40B, USP31, PARD6A, ALG11, KCNH6, EPS15L1, OAT, KL, DEF8, DGCR6, CRB3, KBTBD7, NARS2, ADAM11, ASPG, CSNK1G2, ZNF574, NOVA2, COASY, RNF215, GTPBP3, RPUSD4, ARHGEF9, FIGNL2, MEGF8, PSMD12, AHNAK2, ZKSCAN2, CDC25B, JMJD6, INTS5, RTN4RL1, BCL2L10, TMEM272, OR1F1, SCARF2, OPA3, PRMT5, ZC4H2, EIF1AD, PNMA6A, UBASH3B, SPPL3, RMC1, PHF20, PNPLA5, FBXO27, RBFOX2, DPF1, BTBD2, NEURL4, ZNF780B, HTR7, ASAH2, FKRP, LONP1, CHRNA4, CHTF8, NLGN2, CTXN1, FBXL20, ARHGDIA, ERICH6B, ARFIP2, ZNF222, NCR3LG1, ARNT2, FAM24B, H2AJ, CCDC32, CCDC157, ICAM5, RNPS1, EPS8L1, GIT2, LIN7A, MCAT, DNMT3B, POLR2E, ARL4D, CHRM1, ST8SIA5, LIG3, PRPH, YWHAH, GPI, FRMPD4, ZNF267, TRPC6, PLEKHD1, LRRC37A, DDX55, ABR, GRB2, NUP50, B3GLCT, VAC14, KIRREL3, APAF1, KCNB1, NUDT21, LMTK3, MAST3, NOP56, MSL1, C11orf58, NEXMIF, MAGED2, SLC9A5, TTI1, SUMO3, CNIH2, SAMD14, NAB2, SPRED1, PPP1R1A, KRT86, PHLDB3, TSGA10IP, MRM3, KCNC3, ADAMTS8, SPIRE2, RHOV, ZNF66, PDGFD, MIS18A, ZNF711, OTUB2, CERK, CCNF, DEGS2, CAMTA2, ATP2B1, SLC25A45, PKP2, C14orf132, MAP3K14, PKNOX1, RINL, PDE4A, CDK17, RNASEH2B, SBK1, VAMP2, ARHGEF17, NOVA1, ASGR1, MTFMT, KCTD1, MMP15, ZNF546, KRT18, STAC2, SARM1, BLTP3B, RRAD, CALM3
Column: elife-70779-fig8-data2.xlsx-Raw_enrichment_results-Unnamed_734
Caption: of the adjusted p-value of each term. See also Figure 8—source data 1 and **Figure 8—source data 2**  Enrichment results of the genes in the consensus module (colored ‘turquoise’)

Genes (255): TMEM97, ZNF714, SPRYD3, SULT1A2, ZBTB45, CCNA1, UBQLN2, ADARB1, NUDT4, CRHR1, SPOP, CNFN, GCAT, DDN, UNC13A, ARF3, ARL17A, GSKIP, MPP3, DDA1, MLLT1, ANKRD27, SEC14L4, APC2, ATP7B, TAFA5, TMED3, SUGT1, CDH22, CPEB3, PDK3, TESMIN, JHY, NEUROD2, DGCR2, SLC35E4, BTBD2, LBHD1, TTC39C, PI4KA, PIK3R2, UBE2L3, SNPH, ATRN, ACVR1B, ULK3, AKAP10, TTLL12, ZNF263, MISP, CEP126, USP7, CRABP1, ATP23, DACT3, GALR2, GSE1, PNCK, MAFG, LRFN1, BOLA2, UNC119, MPPED1, USB1, CDC50B, SLC43A2, TBCD, CBARP, RFPL2, EIF1AD, ZNF835, SLC2A11, ZDHHC15, GSK3A, ANKS1B, MAP3K10, CEP170B, EGLN2, HLCS, GEMIN4, PPP1R3E, MBTPS1, ATP9A, ASB7, C10orf88, ZNF235, PTGIS, TSLIG3B, ZSCAN1, NAP1L3, TTC9, CCDC177, ZNF749, RASL10B, JAG2, ACTR6, PPP1R12C, AR, ABAT, WBP11, SENP3, CALB2, SRPRA, ASAH2B, RAPGEFL1, DHRS13, CEMIP, CYB561, EPOP, PFAS, ZNF286A, TEDC2, EFNA2, XKR7, RTN3, AHSA1, KIF21A, FLYWCH1, PVR, URB1, UTP4, NCR3LG1, CFAP20, VWA8, PIGS, EARS2, SULT2B1, WARS1, DLG4, TMEM132E, TFF3, TUBG2, AP3D1, ZNF675, CDKN2D, FAM168A, DDX24, ESYT1, NPAS1, GGN, MAP2K1, APAF1, C12orf43, GNB5, CDH2, CDH24, GRIA4, OPCML, COCH, TMEM179, RASL11A, KLHL22, SARM1, ABCA3, HDHD2, ZNF385C, DGKE, GTPBP3, CST6, ACBD4, FBXL20, ZNF575, TRMT6, AMER1, MMP15, NXPH4, VPS18, TP53TG3D, TSPAN9, SLC22A17, KIRREL3, GARIN5A, DDX25, RRP7A, RPUSD2, ZFP3, VPS53, ARSG, CCDC92, PPP1R9B, CCDC47, NECAB3, HS3ST4, ADNP, KL, SBNO1, SPATS2, SIRAL2, ZNF30, SUCLA2, ZNF628, ITPKA, CIPC, DACH1, DPH1, GFOD2, TNK1, EPB41L1, KCNQ2, ZGLP1, DKC1, RTBDN, CDK16, TCF25, ZNF69, ITGA3, CES3, TIMM22, MYPOP, B4GAT1, NBEA, TIMM50, PLCB1, NRSN2, U2AF1, PNPLA3, LRRC36, KCNJ11, DCAF11, DOC2B, MFSD11, SCYL1, AFG3L2, AP5S1, PTPRA, PRPS2, NKX1-2, SCN4B, EIF2S1, UBFD1, ADAMTS10, SLC39A9, TIMM10B, RETREG3, MTFMT, SLC35E1, PPFIA2, PPTC7, ZNF780B, SLC32A1, TSPAN7, OGFOD1, SULF2, INTS6, EBF3, ATP2A2, KRT81, ZNF630, TENM4, TCP11L1, ZNF582, FOXRED2, HS6ST3, TNFSF9, MAP7D2
Column: elife-70779-fig8-data2.xlsx-Raw_enrichment_results-Unnamed_735
Caption: of the adjusted p-value of each term. See also Figure 8—source data 1 and **Figure 8—source data 2**  Enrichment results of the genes in the consensus module (colored ‘turquoise’)

Genes (258): CUX2, DDX55, CDON, SLC25A41, NIP7, PPP1R3E, GALR3, MAB21L1, USP11, LZTS3, VRK1, EFNA2, SLC37A1, CHRNA5, ZNF215, B4GALT6, PLEKHD1, R3HDM2, UNC119, EIF3C, VPS26B, TBC1D24, TMEM229B, TMSB15A, SYN3, IGHMBP2, TMEM25, KCNH4, GSKIP, ZNF208, NTN4, PRMT8, RAB6A, SLC25A15, BBC3, NUDT14, CST6, RASGRP1, MAP1LC3A, RPA1, CLTCL1, SLC8A3, NUP88, CCDC106, PDZD4, NPAS1, HSPA8, PWWP3A, MAGEE1, PCSK1N, CEP76, DYRK1B, TOMM40, AP1S2, YBX2, TMEM186, CNMD, KLK5, MEIS3, FAM222B, MZT1, UPK1A, HSDL1, MYO5A, PDCD7, ZNF878, SLC35E4, NBEA, DCTN5, LRRN4, OXGR1, NSF, XK, STRN3, SEZ6, SAMD14, CEP170B, ZNF426, UBFD1, USP22, SPPL2C, RYR1, ZNF780A, SNX32, LTK, AP3D1, UTP14C, CSNK2A2, RNF41, PACSIN2, PHLPP2, PHLDB3, MINAR1, SSTR2, SLC29A2, GMPR2, GRK3, RHEBL1, ZNF416, FAAP24, ABR, VPS35, HSD11B2, KCNB1, SLC16A7, CARM1, TUBG1, AKAP1, PAK5, DLGAP4, ACE, ZDHHC22, ZWILCH, KCNJ11, DBP, RTL6, GTPBP3, ZSCAN18, MOCS3, ZCCHC3, REXO1, FOXRED1, BIRC2, SELENOV, SLC35G6, GGNBP2, PANK2, AHNAK2, ZNF681, ZNF830, NOVA2, MPP2, TP53RK, SAMM50, SLC9A7, RPP25, HDIP1, SLC2A13, CSTF2T, ALDOC, KIF3B, RPH3AL, MC1R, HAPSTR1, GEMIN4, FLT3, ANKRD42, CAMKK2, MPP1, MMP15, PRDM10, WNT10B, ABCC8, TTC19, KRT8, TLNRD1, KIF11, HEXIM1, KDM8, FKBP1A, TIMP2, ALG12, MYO5B, SLC22A17, CCNF, MAP3K9, IFNAR1, CABYR, CDC6, ZNF304, SLC7A8, FDX2, WIPF2, ANO4, PJA1, GAL3ST3, ACTR5, TAMALIN, RNF157, SULT1A4, SGSM2, B9D2, MPPED1, CIC, AASDHPPT, SARM1, MTHFD1, PGAP3, ANKS1B, B3GALT5, CDC25B, AZU1, FBXO31, RERG, ZXDB, OSBP2, TIGD7, RAD51, TTC9B, SMIM17, STRN4, PI4KA, GTSE1, THAP11, SYT5, ATP7B, FAM133A, DGKH, KCNJ1, TCERG1L, ZC4H2, PIP4K2B, IGFBP6, RRP1B, BLTP3B, NUP93, ZFTA, PSTK, KCNH3, ALKBH1, NDEL1, LRRN4CL, XYLT2, SNAP29, GLOD4, RGS9, CYP24A1, KITLG, GNAZ, QTGAL, FXR2, CSTF3, FARSA, MED26, NUDT15, AP1G2, PCBP3, CHAC1, ANAPC7, TM2D3, CLEC4G, KREMEN2, ABRAXAS2, PVALB, B4GALT5, EEF1A2, YPEL1, WDR25, EIF1AX, JSRP1, MAP1S, CCR10, TRIB3, RAB3A, IRGQ, ZNF233, MYADML2, PDK2
Column: elife-70779-fig8-data2.xlsx-Raw_enrichment_results-Unnamed_736
Caption: of the adjusted p-value of each term. See also Figure 8—source data 1 and **Figure 8—source data 2**  Enrichment results of the genes in the consensus module (colored ‘turquoise’)

Genes (258): TPCN2, ZNF749, GALC, ZNF174, TOM1, BOLA2, APC2, PPP1R9B, CCR10, AR, ADNP, PMM2, GAREM1, MAPK1, PRR36, LASP1NB, ZFP28, ATP1A3, SF3B2, PROSER3, SCARB1, TMEM63C, ANKRD54, PRPF40B, SULT4A1, KCNC1, MTMR4, ARNT2, DDN, DHPS, USP10, TUBA1B, FLOT2, RPAP1, AHNAK2, TGM1, LRP3, TIRAP, CRIP2, NDRG3, MOV10L1, PRR19, PRNP, PDE4A, NUP50, SLC7A1, ZNF285, PSMD3, KLHL34, STARD5, BLTP3B, ZNF575, ADAM20, RPUSD4, ZNF546, PARPBP, GLB1L3, BEGAIN, PKMYT1, MYG1, PIM2, MMP21, NEURL4, KLF16, RILP, G6PC3, SCAMP5, LRRC37A, ZBTB25, HACD3, BRAP, TUBB3, BMP2, GAL3ST3, GCHFR, PITPNB, KBTBD6, FBXO3, UNC119, OSBP2, P4HA3, SPINDOC, PARP11, RAP2A, ARPP19, SNAP29, IGLON5, AP5S1, ATP6V0A1, HAP1, PPM1H, KRT18, INSL3, ACTR6, WNT3, PAFAH1B1, AKAP11, ARG2, EDC4, PNPLA3, KCTD17, PIN1, APLP2, SSBP4, ELK3, ARMCX5, SNAP25, CHP1, CHST15, CNTNAP1, SEPTIN5, ORC6, BCL11B, AP1G2, GGT7, FNDC3A, MBD1, TBC1D22A, DHRS2, SHISAL1, JPH4, LINGO3, TTC9B, NALF2, CDK16, RBBP7, LIG3, RPAIN, ALG11, BSCL2, PPP1R3E, ARCN1, TMED6, PLD3, ARHGEF9, MAB21L1, GRIN2A, GIT1, PRPSAP1, GPN3, DNAAF9, PPP1R37, LIAT1, AP4S1, ADCYAP1, SUGT1, PGAP6, CALM3, PCDH8, TEDC2, LRRK2, FAM222B, GINS3, TRMT2B, KCNB1, WDR4, NOTUM, DPH1, PTPRO, SLC22A17, INPP5J, CBLN4, DNMT3B, VSTM2B, ATP6V0C, EXOC6, CA11, KCNG1, RGS6, KRT17, CALR, INHBE, HNRNPL, CRB3, RBFOX3, CFAP20, EFNB3, DHRS11, LCTL, COL6A1, SOHLH2, CHP2, MRM3, ATP6V0D1, SENP3, SLC8A2, PLK5, NETO2, STMN3, SIRPA, UNC13A, NUDT4, TTLL1, BCR, EID2B, FKRP, PTGIS, MEIS3, NPIPB12, MED16, ZNF180, HEXIM2, ZNF519, PDGFD, PPP2R2D, EPN3, PSMD7, JAG2, NRSN2, GART, CHRNA3, PPP1R16B, COG1, ZNF521, YIPF2, CACNG5, GLOD4, TMEM38A, NPAS4, KCNH6, ZIK1, ANKRD52, KLF5, BRCC3, NDRG4, GPR176, PEG3, GDI1, ABCC8, NR4A1, C11orf68, SYN1, PGK1, CCDC144A, DKK1, VRK1, CCDC177, SRXN1, PDXK, BBC3, P2RX6, MYH10, DCTN5, TUB, GUCY1A2, CLMP, KCNJ12, GSG1L, ERVK3-1, ZNF681, DYNLT3, OR2C1, JPH3, DLG2, RNF34, ARL2BP, UBE2S, PCP4
Column: elife-70779-fig8-data2.xlsx-Raw_enrichment_results-Unnamed_737
Caption: of the adjusted p-value of each term. See also Figure 8—source data 1 and **Figure 8—source data 2**  Enrichment results of the genes in the consensus module (colored ‘turquoise’)

Genes (258): SYTL5, SEZ6, SLC6A4, CDT1, TMLHE, ZNF416, MAZ, PITPNM3, MARK2, ZNF574, CHP2, FMNL1, PARPBP, SHISAL1, RIC3, SGSM2, DCLK1, CBX8, ATRN, MAP2K1, AP1G2, MAP1S, MAP1LC3A, LPIN2, FOXRED2, TNK1, MAST3, BRI3BP, CCNP, NTN4, VPS53, TMX4, SLC22A17, NOB1, DHRS13, ZNF512B, AP2B1, RMC1, ALKBH8, APOOL, SACK1D, ZNF134, B4GALT5, TMEM35A, CPNE6, PRKCB, CDK17, BUB1B, DEF8, CAPRIN1, XBP1, PLEKHA5, RTF1, SCARB1, GOT2, CYGB, UBL4A, SLC7A4, RHOF, SRPRA, TNFSF9, TOMM40, GRAMD1B, NKPD1, KIRREL2, FLOT2, XRCC1, COASY, NAPA, TLNRD1, HECTD4, KPNA3, DPYSL4, AKAP6, PELI3, BCL11B, GSS, GPRASP1, UNC13C, ACTN1, CYP26A1, TMEM266, ATP9A, DEPDC5, NGB, AKAP5, PDPK1, CDKN2D, ZMYM3, RAD23A, PGM2L1, DYRK1B, SHFL, IPO5, MRM3, B3GAT1, TTLL12, PPP2R1A, TAF4B, YPEL1, ASXL3, SULT1A4, NDRG4, SIN3B, SKA1, DACT3, CLDN6, PANX2, ITFG1, AURKA, USP7, NUDT14, XYLT2, NOP9, GSE1, PANK2, HES7, GNAZ, KCNC1, CKAP2, TEDC1, SIRAL2, RAP1GAP2, SF3B2, TIMM22, VSTM2B, TBC1D24, PLK5, IGF1, PDYN, REPS2, ENOX1, CACNG4, HROB, CTCF, PTGIS, MEIS3, TAFA5, RHOV, FAM110A, PRPH, ZNF597, SMPX, ADAMTS8, KLHL1, RCVRN, ATF7IP2, SERGEF, BECN1, FAIM2, CSNK2A2, ZNF470, GNG7, ACTR6, SYTL2, CCND2, EIF1AD, FAM216A, GPI, GRIA4, SNAPC2, PJA1, SLC5A3, AIRE, SLC8A3, GLG1, SPATA7, TFF3, SSTR3, CNTN1, RPA1, CCNA1, MARS1, DDX6, MRM1, RASGRF1, PNPLA3, NOS2, CSNK1G2, RAC3, LRRC37A2, TTC9, PACS1, JPH4, DPY19L2, TMEM145, TIMM29, CALCOCO1, RAB37, CCDC47, RAB40C, KCNN1, DLK1, ARVCF, UBL3, CS, CARMIL2, ISM1, ANO1, CNTNAP1, C19orf12, FUT1, FTCD, HIPK4, FBXO27, PLXDC1, TRIB3, OAT, SPRYD3, MSL1, CNMD, ZNF628, CACNA1G, ZNF229, ACLY, KLHL26, MEX3B, ELK1, DSN1, ADAM12, DIRAS1, PPM1E, RPRML, PLD6, USP11, TTC9C, DRG1, SLC16A8, DHRS2, CHGB, HDIP1, ZNF584, VPS39, KBTBD7, RTBDN, UCHL3, ARHGAP35, ZNF780B, JAG2, ZFYVE1, HAP1, SBK1, CYP46A1, PKNOX1, DDX28, RHEBL1, OTUD5, ALDOC, ZWINT, AMER1, TP53AIP1, EFNB3, KRT81, SLC2A11, AAGAB, KISS1R, RTL6, CIAPIN1
Column: elife-70779-fig8-data2.xlsx-Raw_enrichment_results-Unnamed_738
Caption: of the adjusted p-value of each term. See also Figure 8—source data 1 and **Figure 8—source data 2**  Enrichment results of the genes in the consensus module (colored ‘turquoise’)

Genes (252): PDHX, PTPRT, TMEM191C, WIPF2, PCDH8, FBXO31, RTN4RL1, AP3D1, CCNE1, IQSEC3, AACS, GMPR2, BOLA2, NT5DC3, ADNP, CDH8, BCL7A, ABR, SMARCA4, PORCN, DOK4, KLF16, SPTBN4, RASL10A, MEGF8, KCTD1, PEAK1, NACC1, IGFBP6, CARMIL3, WDR24, NETO2, CFAP410, GEMIN4, ANO4, KICS2, EFL1, FADS6, WDR74, MNT, MMP24, KRT8, LRRC37A3, POLR2E, RTL6, CRK, CYP46A1, CACNB1, AMDHD1, LDHC, G6PD, RPH3A, PARD6A, NPEPPS, ESRP2, GGT7, PHKB, NONO, ZNF28, CBX4, NUDT14, TMED8, MYZAP, THOP1, STRN4, DACH1, MEX3B, KATNAL1, KCNN1, BTBD2, DDA1, SLN, STK24, SGSM1, PISD, CBFA2T3, PIK3R2, RTL1, DLG3, KLC2, TMEM97, RCOR2, APAF1, KCND1, RPRML, ADRA1D, MIP, RBP4, TSPAN7, EPN3, NOL4, VPS18, ZC4H2, FARSA, CUX2, GALNT16, KIAA0753, TRIM37, CST6, CDC25B, ZIK1, LRFN3, IFT38, ZNF546, DHRS2, ZNF385C, TP53AIP1, VAMP2, PDCD2L, RACGAP1, ZNF814, IRGQ, SMIM17, SPRY3, PVR, NHS, ADORA2A, BRI3BP, FLCN, INSYN2A, ZNRF1, CARMIL2, CHAF1B, TANGO2, ZNF132, DENND6B, ZG16B, SLC8A2, CSTF1, DISP2, SAMD10, KIF5A, ZNF106, RAPGEFL1, HOMER3, SEZ6, ZSWIM9, TTC8, TMED3, PACS1, TUBA1B, MTRF1, GPRASP2, MPPED1, SLC37A1, PPHLN1, NYNRIN, ZNF780A, MAP3K9, MAP3K14, MSANTD4, TASP1, SPTB, RRP1B, CCDC106, PLD3, TMC2, CDIPT, ITPKA, CSNK2A1, ATP6V0C, TIMM8A, LRFN1, GINS3, CHRDL2, RMI2, CARM1, GTSE1, C15orf61, GSK3A, ZNF551, NUP50, SERGEF, PTGES3L, TMEM74B, SERP2, DEGS2, BICDL2, GGNBP2, ELFN2, LMO7, PCNT, LMO1, ARSG, ME3, CLEC4G, SRP54, AKAIN1, MAZ, ZNF280B, SHANK2, UPK2, ZWILCH, ZNF41, MBTPS2, MLX, ANGPTL6, CACNA1G, MAPK8IP2, BLCAP, ADAM21, FASN, DHRS13, CAMKK1, ACACA, CBX5, TRMT6, GRIN2A, DIAPH2, FAM222B, PLCB1, C19orf12, SCN3B, ANKRD29, GAS7, BLOC1S3, PRDM10, TMUB2, BTBD6, SPATA2, KBTBD6, DPP3, YWHAH, NLGN2, MXRA7, CACNG3, LHB, RIOX1, ELAVL1, PRKCB, NIPA2, CHD3, BAIAP2L2, NKX1-2, CA10, SPATS2, RNASEH2B, UBE2D1, SOHLH2, FOXRED1, OPCML, SUGT1, CLPTM1, DCC, STK32C, AP1G2, LRRC37B, TIGAR, EXOSC6, KCTD17, ZFP64, CMAS
Column: elife-70779-fig8-data2.xlsx-Raw_enrichment_results-Unnamed_739
Caption: of the adjusted p-value of each term. See also Figure 8—source data 1 and **Figure 8—source data 2**  Enrichment results of the genes in the consensus module (colored ‘turquoise’)

Genes (252): CCNE1, KCNH3, ITFG1, U2AF1, ASIC1, MAZ, ZNF235, GIT1, CPNE6, GRK3, ZNF181, PRICKLE1, NLRC3, KCNA1, FAM209B, ACOT4, LOC122526780, ST8SIA3, BRAP, COG1, TIRAP, GEMIN7, RABGGTA, KATNB1, SSTR3, DBNDD1, FJX1, ZNF530, SAMD15, PWWP2B, TADA2A, PJA1, BCAS4, ZNF213, RHOT1, LAMP5, SLC23A2, MINAR1, ERICH6B, STAC2, ZNF778, GRM5, CABYR, ARHGAP44, KCNN4, LRRC57, CNIH2, KCTD2, TBC1D25, CA10, UBE2L3, YIPF2, PRR14L, MAST3, GPX2, INSM2, ZNF324B, STK35, LONP2, ERC1, EPB41L3, RFPL2, KRT18, KBTBD3, ZSWIM9, RETREG3, ZNF556, SLX4, FAM110A, TSHZ3, VSTM2L, HSP90AA1, FBXL16, SYNGR4, UBE2L5, ZDHHC24, ATP9A, CERK, CDH2, THAP11, PTPRE, EFL1, GLOD4, EPN1, BEAN1, SLC35G6, MAP3K10, JMJD6, PRRT2, B3GNT4, MAGEL2, CSNK1G2, KLC2, DPH1, HSP90B1, ZNF780B, SPAG4, CRHR1, LDHC, LINGO1, SLC37A4, HS3ST4, PLPPR2, ZNF835, XPOT, MARK4, PDE1B, ZNF317, OTUB1, RGS9, PDXP, PDXK, TFAM, KBTBD7, VMA12, TLE6, PRPH, MZT1, CALR, ANKS1B, CRIP2, RTN4R, SGSM1, ADAT1, GRIPAP1, L3MBTL1, MYG1, SEZ6, CRTC1, CSNK1D, PFAS, SNN, TRIM66, CHAC1, CCDC32, CBARP, IER2, CITED1, TDP1, SLC35F2, SMG8, APLP2, NDRG4, RAI1, SIM2, AP3D1, JPH3, SIRAL2, ZG16B, DGKH, FLYWCH1, EML1, ZNF468, JPH4, ARMCX1, SPTY2D1, SHANK3, ATF7IP2, SYNE4, PCDH19, ZMYM3, CYTH2, ATP2A3, MAP2K5, EIF2S3, PRDM10, MYCBP2, TOMM40, GLS2, INTS6, SUGP2, KPNB1, PARD6A, IKBKG, ANKEF1, VPS26B, AP1B1, ST3GAL2, DTX1, MED6, DHRS11, KLHL1, ELK3, CHRM1, LIN7B, RUNDC3A, SYN1, PRR36, LTBP4, SLC43A2, SULT4A1, TOM1L1, TSHZ2, CIC, IL17RA, CDK16, CCNA1, SLC39A9, CRK, LIPC, TMEM143, ZSCAN18, GNPTAB, ICAM5, CNMD, AP5S1, PDE4C, KCNAB3, FKRP, SLC39A6, ST8SIA1, AACS, TBC1D16, TIMM50, TM9SF2, GAL3ST3, SLX9, NRGN, CDC6, PSMD11, RGS6, SLC7A6, ABRAXAS2, DCAF11, NDUFAF5, TMEM184B, LGI1, RAI2, NOP56, NOVA1, SEZ6L2, RAP1GAP2, GPRASP3, RSPH14, LTK, FLOT2, GTPBP3, XRRA1, CPEB1, KCNH4, DOK5, RUNDC1, PIP4K2C, CACNA1G, GLT1D1, TCEA2, LINGO3, KRTAP5-8, LCTL, NUP50, WARS1, MMP24OS
Column: elife-70779-fig8-data2.xlsx-Raw_enrichment_results-Unnamed_740
Caption: of the adjusted p-value of each term. See also Figure 8—source data 1 and **Figure 8—source data 2**  Enrichment results of the genes in the consensus module (colored ‘turquoise’)

Genes (256): PTGES3, PRKACA, GRK3, ALKBH6, ELL, NEFH, CDK17, TIMM29, ZNF324, LYPD5, TOX2, PRKCG, PIK3R2, PLCXD1, TAFA5, PRDM10, DUSP14, VAT1L, ZNF554, C2CD5, OBI1, SYNGR4, AASDHPPT, HSPH1, DACH1, AP3B2, SELENOV, NRIP3, RAB37, DKC1, SGSH, NDEL1, SNURF, MRM3, SLC25A15, GFOD2, TUBG1, CACNG5, CNIH2, SPATA2L, RAB15, RRP1B, ZNF839, LRRC4C, TOM1L1, BEX1, ELAC2, MOCOS, FOXK2, NPAS1, EDC4, UBE2I, ADNP, ARMCX3, WDR25, PVR, ATP6V0A1, YPEL1, NUMBL, HOMER3, DDX54, CPEB1, ATP7B, DIRAS1, DHRS2, PANK2, DLG3, SLC35G1, CBLN4, HAUS2, TEDC1, RSPO4, TMEM143, MMP24, ZCCHC3, PHKB, TTC9B, TRAP1, ANKEF1, BRMS1L, PNMA1, MACROD2, MMP21, KRT23, PTPN5, RPA1, TBC1D30, SP6, ZNF671, DCAF4, FLYWCH1, KDM8, UNC13A, PKNOX2, N4BP1, SIRAL2, ESYT1, TASP1, CERK, KREMEN2, SLX4, EBF3, RAD23A, AP3D1, PCDH8, ELFN2, EFNA2, C19orf73, SPPL2C, KCTD13, HLF, GNAZ, APLP2, PCCA, HYOU1, SCML2, FXYD7, ZNF521, ALOX12B, PLEKHD1, B4GAT1, ARMC6, TOM1L2, HECTD4, TMEM132C, IDH3A, USP11, CHORDC1, MAP2K5, CDIPT, TTC9, KCNA5, COCH, SLC43A2, IPO4, RORA, GMPR2, MED31, VAT1, GATD3, MFSD11, CYP2A7, PRPF40B, DEPDC5, NEUROD2, DOC2B, WNT5B, ZGLP1, CDS2, ARMC7, SLC6A4, DCAF11, NT5DC3, DBP, RAE1, TEKT5, MTRF1, RBM12, TTI1, GNRH2, CTSF, SIAH3, GDPD1, AHSA1, SPRYD3, STIP1, SF3B2, CHP1, ADARB1, EVL, THYN1, P2RX5, PEG3, PHYHIPL, PI4KA, RPAP1, SNAPC2, CALM1, GCAT, RHBDL3, ANKRD27, INPP5A, CDK5R1, PORCN, CSTF2, TFE3, CMTM1, GIT1, NKPD1, AKAP11, GRIN2D, NONO, B4GALT6, NOP9, RTN3, KLF5, PRMT7, GLT8D2, ARHGEF25, VPS33A, FOSB, KCNJ4, POLR2A, ZNF544, FAM171A2, USB1, CYP24A1, GOT2, TSHZ3, CTU2, CA10, DDX10, PNPLA5, HLCS, GSG1L, ZC3H7A, PPP1R37, ARNT2, ACR, NEU3, PABPC1L2B, ZNF562, PDE2A, SMARCD1, PUS7L, SYN3, FLRT1, NEDD4L, MNT, ELAVL3, PTPRA, ZNF57, UBE2G1, SEZ6L, ULK1, OR1F1, TMEM121B, SPATS2, SPTY2D1, OPRL1, SEZ6, ADAMTS8, MRM1, RPUSD2, TLE5, CBX5, ZNF780A, KRT222, BLTP3B, PDK3, ZNF582, PCSK1N, IL34, PTPRM, TMEM145, CMTM4
Column: elife-70779-fig8-data2.xlsx-Raw_enrichment_results-Unnamed_741
Caption: of the adjusted p-value of each term. See also Figure 8—source data 1 and **Figure 8—source data 2**  Enrichment results of the genes in the consensus module (colored ‘turquoise’)

Genes (258): SPHK2, CDT1, CBLN4, HSP90B1, SLC32A1, RABGGTA, FAIM2, GAREM1, TTC7B, ZNF556, B9D2, RTF1, SYNGR4, COASY, PGAP3, SBK1, PDE1B, SLC29A2, GPHN, ENOX1, PCBP3, ZNF653, LOC102724594, SLC35A2, RIOX1, ALKBH5, MRLN, UNC119, ELAVL1, MARK4, APLP2, PNPO, THOP1, DYRK1B, ZNF587B, STRN3, CERK, PRIM1, LETMD1, TLCD3B, NRSN2, SUGP2, FHOD3, ADGRA1, NYNRIN, SEZ6L, ZNF549, PMEPA1, GABRB3, SUCLA2, LARGE1, SLC25A42, FANCA, SYN1, TULP2, TOM1L1, RTL5, REX1BD, ANKRD27, PUS1, PGS1, CCDC177, ADCY9, CDH8, ZNF45, EXOC3L2, DEGS2, MC4R, PRDM15, BBC3, KBTBD6, GLT1D1, UCHL3, VPS11, FDX2, MAP1S, DGKH, ACACA, NACC1, TRAF3, CCDC87, VPS39, FBXL14, ALG11, THOC5, MAPK1, AVP, FADS6, CCDC120, GRIN2D, MMP15, JSRP1, GSG1L, ASMTL, CACNG4, MEGF8, KCNK4, TCERG1L, ACAD8, SENP3, TRMT6, SLC6A4, GNA11, TVP23A, GMPR2, ALOXE3, TAFA5, DENR, NF1, ZDHHC13, ATP9A, APAF1, RILP, QPCTL, VAMP1, PCSK2, ZNF77, HAP1, HLF, RAB3A, TMEM62, BCR, SHFL, SEZ6L2, TIMM22, RAE1, ZNF324B, ADAMTS8, UNKL, JPT1, RNF41, C17orf100, ZNF821, ARL4D, ADRA1D, GEMIN7, CARMIL3, PPFIA3, PWWP3A, HOMER2, CCNP, PTGES3L, BRCC3, SMARCA4, CACNG7, LRRC37A, TUBA8, CDKL5, PCDH20, CMTM4, VSTM5, LIAT1, TMEM132E, MAP3K9, RAB12, MYH10, BEGAIN, NPTXR, RITA1, ARHGAP20, LONP2, CA7, TMEM74B, TLN2, UBOX5, CEMIP, DDX28, PKMYT1, MZT1, KRT17, ACTR6, KL, RAD51, SMPD3, SOCS7, STIP1, RSL1D1, ASPHD2, LANCL3, NALCN, ZNF286A, TXNRD1, FITM2, LIN52, GLCE, ALKBH1, PLCXD1, PABPC1L2A, CLIP3, TTC9B, OPCML, SLC1A6, SLC26A11, ZBTB45, TRAP1, KREMEN2, BCAT1, EPB41L1, ZNF470, PAFAH1B1, PHF20, GLA, IPO7, ADAM12, MMD, TLL2, COL6A1, DOK5, ZNF263, WIF1, PDXK, ALG12, TAF4B, DNAJA4, CAMKK1, ZFTA, TPBGL, RAB40A, MEIOC, YPEL2, CBLN1, RPH3A, AP3B2, NDFIP2, DUSP3, EGLN2, GLTPD2, ARHGEF17, ZMYM3, API5, EBP, SLC16A8, BEX5, C17orf75, IGFBP6, TDRD12, STT3A, SSTR1, SNAP29, PACS1, TMEM117, EDC4, NIPA2, PDXP, PROSER3, B4GAT1, TBCD, ISM1, PNPLA3, IPO4, RTN4RL1, GUCY1A2, GIT1, YWHAH, NDUFAF5, KCNH3, IGSF22, CMIP
Column: elife-70779-fig8-data2.xlsx-Raw_enrichment_results-Unnamed_742
Caption: of the adjusted p-value of each term. See also Figure 8—source data 1 and **Figure 8—source data 2**  Enrichment results of the genes in the consensus module (colored ‘turquoise’)

Genes (254): C2CD2L, GLCE, STS, FGF14, ADAMTS8, ATP2A3, IER2, SETBP1, CITED1, ZNF441, TOM1, FASTKD5, PDHA1, NF1, RHOV, PANX1, DDX28, PTPN5, INSYN2A, LMO7, TLNRD1, SIK2, CLDN6, PSMD7, CHIC1, CSRNP2, KCTD2, PMEPA1, TM7SF3, SBK1, SLC8A3, DUSP3, ZNF554, SULT1A2, RRAD, CLEC16A, GMPR2, TRIB3, TMEM59L, PLD3, TPM1, HYLS1, ALKBH8, QTGAL, ZNF385C, ZNF57, ZNF814, ARMCX1, KCNJ14, NPTX1, CYP2A7, CLTC, KIF23, ANGPTL6, ACOT4, WARS1, ZNF529, PLK5, PIGS, EPOP, TM9SF3, TAFA5, LRRC37A2, FXR2, VPREB3, CCNP, ZIK1, MINK1, VPS53, HEATR3, ZFP90, TMEM191B, SHISAL1, NPAS4, CRABP1, GNA11, ZNF304, GLT8D2, ZNF778, PSMC4, PHLDB3, RBFOX2, PSMD12, ZNF174, ANKS1B, TDRD12, GGA3, CFAP119, GABRG3, CELF5, RPA1, BORCS8, SACK1G, LRRN4, PDE4C, DHDH, MSL1, CRK, DLK1, ERCC2, DDX54, NBEA, EIF2S1, SEL1L, RAB39B, RGS6, EBP, PIANP, ZNF213, ZNF324, MAPK8IP3, TADA2A, TUBGCP5, GRIP1, OPCML, B4GALNT1, RETREG3, CFAP410, HOMER2, SEC23A, RABGGTA, PRPF40B, TCEAL1, MYG1, ARMC6, EIF5, NECAB2, KCTD1, GNG7, PANX2, LZTS3, GAS7, KBTBD7, WDR45, KLF5, SLC37A1, KCNK4, BEAN1, RAE1, PPM1F, DYNLT3, AP4S1, FTCD, RACGAP1, ZNF317, SGSM2, RUNDC1, TMSB15A, HSD17B12, FKBP1A, SPTBN2, PRR15L, BTBD1, CTR9, CANT1, CKAP2, RPS6KA5, CBX6, PPP2R2D, NUDT15, RAB3D, HES7, TNFRSF11A, TMEM132D, ZNF235, CATSPERZ, MLX, PDE4A, CA7, SDR9C7, SYNDIG1L, ASPHD2, COX11, SPINDOC, DLGAP4, CCNDBP1, CORO6, ASGR1, SPIRE2, MPP3, MARK4, PRNP, KLC2, KNDC1, LRRC37B, P2RX5, CCDC6, ZNF106, MYPOP, MAGEL2, POLR3F, SERINC3, NOG, ANKRD52, MN1, CPNE6, MACROD2, BAIAP2L2, ANO4, LRFN3, ASXL3, SLC17A7, RNF41, LRTM2, KLHL35, ATP1A3, PPP1R37, RAD51D, ABCB9, PLBD2, CORO7, ADAM11, GALNT9, GLB1L3, N4BP1, OTUD5, NOP9, TTC19, CACNG8, LTK, STXBP6, KLHL1, NELL1, ASMT, EID3, ANKRD54, AKAP8, CDK5R1, NELL2, MEIS3, ACLY, PIK3R2, FLRT3, MMD, PLA2G15, ACTR5, SLITRK1, RAB22A, GSPT1, CYP24A1, SERP2, TMEM191C, CABP7, DBP, CFAP20, KCTD13, VPS26B, TBC1D25, NONO, GPATCH1, AKAP11, NRIP1, FAM168A, RALBP1
Column: elife-70779-fig8-data2.xlsx-Raw_enrichment_results-Unnamed_743
Caption: of the adjusted p-value of each term. See also Figure 8—source data 1 and **Figure 8—source data 2**  Enrichment results of the genes in the consensus module (colored ‘turquoise’)

Genes (252): SLC9A5, ARL17A, CHRNA3, PCNT, EFNB2, GRIPAP1, GLB1L2, CLUL1, DLG4, CDH2, PNMA1, FZR1, RTL6, ZNF263, TCF25, TUBGCP4, CAMKK1, RNF112, SPATC1L, PCSK1N, MEX3B, DIRAS1, MEIOB, NOPCHAP1, ERCC2, DENND6B, FBXO33, MBOAT7, ZNF77, GNAZ, ZNF229, CYTH2, DNAJA3, WIZ, SSBP4, PTPRE, PPP1R16B, VAMP2, TXNRD1, NAA20, SLC25A42, THYN1, CCDC157, SUGT1, NOG, FBXL19, PCSK2, NCAN, NMT1, GPR83, REXO1, POLE, TBC1D25, CA11, RAB6A, CPNE7, TOX3, KCNAB3, SLIT1, YEATS4, ZNF878, SLC38A1, MAB21L1, KPNA2, ATP6AP2, ICAM5, NNAT, CSNK2A1, PPP5C, EIF4G2, RMI2, LHB, DOK5, PABPC1L2B, TMEM184B, MAGIX, VPS26B, LTBP2, ZSCAN1, PDE4C, SCAF1, NYNRIN, ZNF772, MMD, CNIH2, ZNF57, NOP9, PLD3, ENOX1, DEDD2, DUSP14, PELI3, CDH7, RPAP1, FAAP24, DDX25, SBF1, MTRF1, ARMC7, HPS4, RTL1, SUMO3, BLTP3B, FAIM2, TUBG2, MARCHF9, MPP3, RITA1, DNAAF9, ESRRA, LRRC57, GRB2, PTMS, SEPTIN5, KREMEN1, ZNF365, SH3KBP1, UBE2L3, ASIC1, TM6SF1, CBX7, ANKRD52, HSP90AA1, FDXACB1, EIF3C, GLG1, ESRP2, OPCML, NDRG3, SHROOM2, HIPK4, CS, KCTD4, POU6F1, FNDC3A, CDH3, CATSPERZ, LRP3, KCNH4, RTN4RL1, RPA1, FAM222B, DCAF4, LASP1, RAB22A, CES3, MAGEL2, RIMBP2, PANX2, ANO5, PDYN, DCAF11, NDN, MPP2, KLHL26, SPRING1, BICDL2, SLC6A4, TOP6BL, ARK2C, GEMIN4, GPRASP1, SLITRK5, SHISA9, BLOC1S3, ZNF575, GDPD5, MARK2, CENPV, SLC23A2, UBE2G1, ZNF780A, VAPB, PALM3, NEXMIF, RAPGEFL1, MZT1, GPR68, RASD2, GNPTAB, POLR3F, SYNE4, NAB2, NOL4, CABIN1, COCH, ZNF597, QPCTL, KCNK15, VPS18, LRRC49, ZNF671, ARMCX3, CMTM1, EIF3L, ZDHHC13, RAB9B, SCO1, UBE2Z, TRMT61A, TUBGCP2, CSNK2A2, DOC2A, DGKE, TIMM29, SCRT2, TTC9, CACNA1C, USP25, CD82, NFE2L1, RHOT1, CBX8, INSM2, TGM1, OBI1, MED21, FLRT2, GOLGA8H, TMEM132E, MNT, PLPPR2, DPYSL4, RETREG3, HINFP, RPTOR, ZNF574, SLC38A8, ARSL, KIF23, RTL5, ZNF562, CCL3, CA12, CALCOCO1, C17orf107, SLC8A2, CBLN1, ELMOD1, VAT1, MAPK8IP2, VAPA, MTRFR, TMEM229B, PRMT7, ZBTB45, FOXRED2, ZNF382, PTRH2, WDR4, UCHL3, TMX4
Column: elife-70779-fig8-data2.xlsx-Raw_enrichment_results-Unnamed_744
Caption: of the adjusted p-value of each term. See also Figure 8—source data 1 and **Figure 8—source data 2**  Enrichment results of the genes in the consensus module (colored ‘turquoise’)

Genes (252): AFG3L2, PCNT, IFT38, NYNRIN, EFL1, BORCS8, PIF1, SIAH3, BOLA2, WNT3, KPTN, GNAS, WFDC2, EBF3, NALF1, SNN, ESRRB, KLF5, NXPH4, ASIC1, RALGAPA1, VPS26B, MFSD12, STRN3, RIOX1, HEATR3, GPI, B4GAT1, SOCS7, ZNF567, PGAM5, GGNBP2, ELAVL3, CDIP1, KRABD4, AKAP1, EGR2, CCDC88C, PIP5K1C, BMAL2, MAP3K9, SPTBN4, FDX2, ZFP1, SMARCD1, RANGRF, STK32C, CCNA1, GPATCH1, ADPRM, SPATA2L, ZNF544, PARPBP, MC1R, PIWIL4, PLA2G15, CAMTA2, DPH1, RNFT2, EXOC3L2, HSP90AA1, JPT1, RAE1, KCNJ4, CDON, YBX2, LMO7, SEC23B, C12orf75, NOG, UBE2Z, SLC35A2, TMX3, SBNO1, GNB1L, MSL3, MAPK8IP2, NDN, ST8SIA5, MAGEE1, ADISSP, PLCB4, MAPK3, GNA11, PKNOX1, YPEL1, CBX4, PLBD2, RAP1GAP2, FUT1, OTUD7A, TSPAN18, PABPC1L2B, SERP2, BFSP1, HAUS2, IL17RA, SMPD3, ZNF554, SLX9, VWA8, ZNF382, RASGRF1, LIN7B, MAP6, DSN1, PHOSPHO1, C17orf75, GPRASP3, RPS6KA4, ATP6V0A1, VSTM2L, LTBP4, P3H3, NCAM2, GLOD4, SYP, STK35, ZCCHC18, LRRC36, ZNF410, RASL10A, FRAT1, SLC35E4, UPB1, PPME1, NDFIP2, PVALB, LENG9, CA4, SYT12, LRRC49, MRTFB, CCDC144A, AMIGO2, B4GALT6, ZSCAN2, BEX5, RPGRIP1L, AP1M1, ZSCAN1, NTHL1, PLXDC1, INSM1, BCO2, ATP2A3, KCNMB4, WIPF2, BCR, ZNF416, SLC47A1, SBF1, XRCC1, NOPCHAP1, PABPC1L2A, BAIAP2, MPP2, CS, ACBD4, ACAD8, MAP3K10, ZNF77, FANCF, STXBP6, GABRB3, FLOT2, SHANK3, ESRRA, DUSP3, STS, MAPRE2, PIN1, STX1B, LPIN2, FAM110A, PLPPR2, RHBDL3, ABCG4, PRKACA, NELL1, DZIP1, ARG2, BAG5, POLR1G, RABGGTA, FOXRED2, ZNF526, SSTR2, THYN1, HSDL1, GALNT18, CMTM4, SPNS2, IPO4, CBX5, MGRN1, ZCCHC3, HOMER3, SCRT2, EVPL, TOMM40, TUBG1, DMWD, CYP27B1, SYNGR1, TANGO6, SACK1D, ZNF563, MMP17, LIG3, CHAC1, SLN, ATRN, PIM2, SSBP4, TRAF3, EIF1AX, PNMA8B, ZNF263, KPNA3, THAP10, PITPNB, ELL, CNMD, NF1, FKBP4, TIGD7, CCDC120, PFAS, SPRYD4, CALY, DGKE, CCR10, ACTR6, KLF16, B3GAT1, GALC, SPHK2, CDS2, NUP50, GINS3, LRFN5, VAPB, MAP1A, VPS39, SLC16A8, RCOR2, PRMT1, DPP3, HAPLN4, SLC4A8, LSM12
Column: elife-70779-fig8-data2.xlsx-Raw_enrichment_results-Unnamed_745
Caption: of the adjusted p-value of each term. See also Figure 8—source data 1 and **Figure 8—source data 2**  Enrichment results of the genes in the consensus module (colored ‘turquoise’)

Paper: PMC9005191 (part 73 of 167)
